Paper: PMC6766871
Source: Rummagene, which extracts columns of genes from supplementary tables. Genes are given as human symbols even where the study used another organism, and not in the table's order.

Column: IJC-145-1346-s004.docx-0-Kinase_KINOMEscan_gene_symbol
Caption: at 100 nM or 1 μM rogaratinib, respectively (Fig. 1 b, Supporting Information Table **S1**)  Table S1. Kinase selectivity of rogaratinib. The table shows kinases with % inhibition as determined by KINOMEscan™ at 1 μM rogaratinib. Table S2. Non‐kinase selectivity of rogaratinib. Procent inhibition of targets at 10 μM rogaratinib according to PanLabs screen Table S3. Inhibition of cell proliferation by rogaratinib in a variety of cell lines including the Oncoline™ panel. The corresponding FGFR mRNA expression levels and alterations in FGFR1‐4, PIK3CA, KRAS, NRAS, HRAS and EGFR genes are presented (CCLE database), sorted by IC50. (table corrected) Table S4. IC50 values of rogaratinib for downstream phosphorylation in cell lines with FGFR alterations. Table S5. In vivo efficacy of rogaratinib. Table S6. PK/PD correlations from study on efficacy of rogaratinib in syngeneic C51 colon cancer model in Balb/cJ mice. Table S7. Molecular characteristics of two PDX models  Click here for additional data file
Genes (21): CSF1R, DYRK1B, EIF2AK2, FGFR1, FGFR2, FGFR3, FGFR4, FLT1, FLT4, KDR, MAP3K19, MAP3K2, MAP3K3, NEK1, NEK5, PDGFRB, PRKCI, STK24, STK25, TEK, TIE1

Column: IJC-145-1346-s004.docx-6-Unnamed_0
Genes (11): EGFR, FGFR1, FGFR2, FGFR3, FGFR4, HRAS, KRAS, NRAS, PIK3CA, PTEN, TP53
